Paper: PMC6072791
Gene lists read by software from the paper's tables and supplementary files (Rummagene). Names were converted to human gene symbols, whatever the organism studied; row order is not kept.

Column: 41598_2018_30100_MOESM1_ESM.docx-1-Supplementary_Table_S2_The_list_of_genes_selected_for_targeted_deep_sequencing
Caption: (FNA) biopsies, 34 peripheral blood leucocyte (PBL) samples, and 69 plasma samples (Supplementary Fig. **S1**)  Supplementary Information
Genes (11): AKT2, ATM, ALK, APC, ARID2, AKT3, ARID1A, AKT1, ARID1B, ATRX, ABL1

Column: 41598_2018_30100_MOESM1_ESM.docx-1-Supplementary_Table_S2_The_list_of_genes_selected_for_targeted_deep_sequencing_1
Caption: (FNA) biopsies, 34 peripheral blood leucocyte (PBL) samples, and 69 plasma samples (Supplementary Fig. **S1**)  Supplementary Information
Genes (11): BCL2, AURKB, CDKN2A, BRCA1, AURKA, CDH1, CDK6, BRAF, CSF1R, BRCA2, CDK4

Column: 41598_2018_30100_MOESM1_ESM.docx-1-Supplementary_Table_S2_The_list_of_genes_selected_for_targeted_deep_sequencing_2
Caption: (FNA) biopsies, 34 peripheral blood leucocyte (PBL) samples, and 69 plasma samples (Supplementary Fig. **S1**)  Supplementary Information
Genes (11): EPHB4, EZH2, EGFR, FBXW7, ERBB2, DDR2, EWSR1, ERBB3, ERBB4, CTNNB1, FGFR1

Column: 41598_2018_30100_MOESM1_ESM.docx-1-Supplementary_Table_S2_The_list_of_genes_selected_for_targeted_deep_sequencing_3
Caption: (FNA) biopsies, 34 peripheral blood leucocyte (PBL) samples, and 69 plasma samples (Supplementary Fig. **S1**)  Supplementary Information
Genes (11): HRAS, FGFR3, IDH1, GNAQ, GNAS, HNF1A, IGF1R, FGFR2, FLT3, GNA11, IDH2

Column: 41598_2018_30100_MOESM1_ESM.docx-1-Supplementary_Table_S2_The_list_of_genes_selected_for_targeted_deep_sequencing_4
Caption: (FNA) biopsies, 34 peripheral blood leucocyte (PBL) samples, and 69 plasma samples (Supplementary Fig. **S1**)  Supplementary Information
Genes (11): KDR, JAK3, JAK1, MLH1, JAK2, KRAS, MPL, MDM2, MET, ITK, KIT

Column: 41598_2018_30100_MOESM1_ESM.docx-1-Supplementary_Table_S2_The_list_of_genes_selected_for_targeted_deep_sequencing_5
Caption: (FNA) biopsies, 34 peripheral blood leucocyte (PBL) samples, and 69 plasma samples (Supplementary Fig. **S1**)  Supplementary Information
Genes (11): PIK3CA, PIK3R1, NRAS, NOTCH1, NF1, NTRK1, PDGFRB, PDGFRA, PTCH1, NPM1, MTOR

Column: 41598_2018_30100_MOESM1_ESM.docx-1-Supplementary_Table_S2_The_list_of_genes_selected_for_targeted_deep_sequencing_6
Caption: (FNA) biopsies, 34 peripheral blood leucocyte (PBL) samples, and 69 plasma samples (Supplementary Fig. **S1**)  Supplementary Information
Genes (11): STK11, RB1, SMO, SRC, SMAD4, SMARCB1, PTEN, ROS1, PTPN11, RET, PTCH2

Column: 41598_2018_30100_MOESM1_ESM.docx-1-Supplementary_Table_S2_The_list_of_genes_selected_for_targeted_deep_sequencing_7
Caption: (FNA) biopsies, 34 peripheral blood leucocyte (PBL) samples, and 69 plasma samples (Supplementary Fig. **S1**)  Supplementary Information
Genes (7): TMPRSS2, TOP1, SMARCB1, TERT, TP53, VHL, SYK

Column: 41598_2018_30100_MOESM1_ESM.docx-4-Gene
Caption: (FNA) biopsies, 34 peripheral blood leucocyte (PBL) samples, and 69 plasma samples (Supplementary Fig. **S1**)  Supplementary Information
Genes (12): EPHB4, PTCH1, KRAS, TP53, ATRX, SMAD4, ERBB3, CDKN2A, PDGFRB, EGFR, ARID1B, MET

Column: 41598_2018_30100_MOESM1_ESM.docx-5-Gene
Caption: (FNA) biopsies, 34 peripheral blood leucocyte (PBL) samples, and 69 plasma samples (Supplementary Fig. **S1**)  Supplementary Information
Genes (25): EGFR, RB1, ERBB3, CDH1, GNAS, TP53, EPHB4, FGFR1, SMAD4, ARID1B, PTEN, MET, ROS1, EZH2, ABL1, PIK3CA, ARID2, PTCH1, ARID1A, ATRX, RET, ATM, CDKN2A, ALK, KRAS
